Paper: PMC12416912
Gene lists read by software from the paper's tables and supplementary files (Rummagene). Names were converted to human gene symbols, whatever the organism studied; row order is not kept.

Column: NPR2-45-e70053.nxml-TABLE_5-Unnamed_0
Genes (9): ACTB, B2M, GAPDH, HMBS, HPRT1, RPL13A, SDHA, TBP, UBC
